Source: Rummagene, which extracts columns of genes from supplementary tables. Genes are given as human symbols even where the study used another organism, and not in the table's order.

Genes (15): DNAJB13, FES, FKBP7, LIG1, LUC7L, LY6G6D, MET, NQO1, PILRA, PLPPR1, PRKD3, PRRT2, RAC2, SAR1A, TREML4
Column: 41540_2019_90_MOESM4_ESM.xlsx-CRC_GeneSets-Unnamed_577
Caption: of the data, the clusters of co-expression (subsequently referred to as modules, Supplemental Table **2**)  Supplemental Table 2

Genes (17): DNAJC18, EN2, FEZ1, FKBP10, LIN7B, LUC7L3, METAP2, NQO2, PIP4K2A, PLXNA2, PRLR, PRSS53, RAPGEF1, SARNP, SLC43A2, SPECC1L, ZNF704
Column: 41540_2019_90_MOESM4_ESM.xlsx-CRC_GeneSets-Unnamed_578
Caption: of the data, the clusters of co-expression (subsequently referred to as modules, Supplemental Table **2**)  Supplemental Table 2

Genes (17): DNHD1, ENAM, FGD3, FKBP14, LIN28A, LY75, METTL1, NR1H4, PLA2G7, POLG, PROCR, PRTN3, RASAL3, SART3, SLC48A1, SPN, ZNF718
Column: 41540_2019_90_MOESM4_ESM.xlsx-CRC_GeneSets-Unnamed_579
Caption: of the data, the clusters of co-expression (subsequently referred to as modules, Supplemental Table **2**)  Supplemental Table 2

Genes (18): DNPH1, ENKUR, FGD5, FKBP15, LIN37, LYPD8, LYST, METTL5, NR3C2, PLCG2, PROSER2, PRX, RASGEF1A, SCAF11, SLURP1, SREK1, TRIM61, ZNF750
Column: 41540_2019_90_MOESM4_ESM.xlsx-CRC_GeneSets-Unnamed_580
Caption: of the data, the clusters of co-expression (subsequently referred to as modules, Supplemental Table **2**)  Supplemental Table 2

Genes (16): DOC2B, FGF1, LZTFL1, MAB21L3, METTL8, NRARP, PLCL2, PPL, PROX1, PSD, RASGRP1, SCARB1, SMIM1, SRGAP1, TRIML1, ZNF778
Column: 41540_2019_90_MOESM4_ESM.xlsx-CRC_GeneSets-Unnamed_581
Caption: of the data, the clusters of co-expression (subsequently referred to as modules, Supplemental Table **2**)  Supplemental Table 2

Genes (17): DOK7, FGF2, FLNA, MACROD1, MAGEB1, METTL21A, NT5E, PLD3, PPP1R1B, PRPF6, PSORS1C1, RASGRP3, SCLY, SNAPC2, SRRM2, TRPV1, ZNF804B
Column: 41540_2019_90_MOESM4_ESM.xlsx-CRC_GeneSets-Unnamed_582
Caption: of the data, the clusters of co-expression (subsequently referred to as modules, Supplemental Table **2**)  Supplemental Table 2

Genes (16): DOLPP1, ENTPD3, FGF7, FLNC, MAGI3, MAK, MFF, NTN4, PLEK, PPP1R11, PRR15, PTCRA, RASSF4, SCYL2, TSGA13, ZPBP
Column: 41540_2019_90_MOESM4_ESM.xlsx-CRC_GeneSets-Unnamed_583
Caption: of the data, the clusters of co-expression (subsequently referred to as modules, Supplemental Table **2**)  Supplemental Table 2

Genes (14): EPB42, FLT1, LMF2, MANBAL, MFN1, MUCL3, NUCB2, PLEKHF1, PPP1R13L, PRSS23, RASSF5, SDHAF3, SRSF5, ZYG11A
Column: 41540_2019_90_MOESM4_ESM.xlsx-CRC_GeneSets-Unnamed_584
Caption: of the data, the clusters of co-expression (subsequently referred to as modules, Supplemental Table **2**)  Supplemental Table 2

Genes (16): DPF3, EPHA8, FMNL3, LMNB2, MAMDC4, MANSC1, NUDT16, PLK3, PPP1R36, PSMA7, PTPN23, RCSD1, SDSL, SLC61A1, SRSF11, TSPAN33
Column: 41540_2019_90_MOESM4_ESM.xlsx-CRC_GeneSets-Unnamed_585
Caption: of the data, the clusters of co-expression (subsequently referred to as modules, Supplemental Table **2**)  Supplemental Table 2

Genes (16): DPP6, EPHB6, FGF10, FMO2, MAML1, MAP1LC3A, NVL, PLXNC1, PRDM8, PSMG1, PXDNL, RETN, SEC23IP, SLC67A2, SNPH, TTC21A
Column: 41540_2019_90_MOESM4_ESM.xlsx-CRC_GeneSets-Unnamed_586
Caption: of the data, the clusters of co-expression (subsequently referred to as modules, Supplemental Table **2**)  Supplemental Table 2

Genes (14): DPPA3, EPHX1, FGF12, FMOD, MAP2K6, OLFM4, PPM1K, PRIMPOL, PSTPIP2, PYGO2, RGPD1, SEC62, SNTA1, SSH2
Column: 41540_2019_90_MOESM4_ESM.xlsx-CRC_GeneSets-Unnamed_587
Caption: of the data, the clusters of co-expression (subsequently referred to as modules, Supplemental Table **2**)  Supplemental Table 2

Genes (14): DRC7, FGF13, FN1, MAN2C1, MAP3K20, MGST1, OSBPL7, PPM1M, PTGR1, PYROXD2, RGS1, SELENOI, SOX12, STAG1
Column: 41540_2019_90_MOESM4_ESM.xlsx-CRC_GeneSets-Unnamed_588
Caption: of the data, the clusters of co-expression (subsequently referred to as modules, Supplemental Table **2**)  Supplemental Table 2

Genes (15): DRD2, EPS15L1, FNBP1, MAP3K2, MAP7D2, MINDY3, OSBPL10, PPP1R16B, PRODH, PTK7, RAB40A, RGS10, SELENOT, SP8, UBE2NL
Column: 41540_2019_90_MOESM4_ESM.xlsx-CRC_GeneSets-Unnamed_589
Caption: of the data, the clusters of co-expression (subsequently referred to as modules, Supplemental Table **2**)  Supplemental Table 2

Genes (14): DRD5, EQTN, FGFR1, FNDC1, MAPK13, MINPP1, OSR2, PPT1, PROM1, PTP4A1, RGS18, SENP1, SPATA3, UBQLN3
Column: 41540_2019_90_MOESM4_ESM.xlsx-CRC_GeneSets-Unnamed_590
Caption: of the data, the clusters of co-expression (subsequently referred to as modules, Supplemental Table **2**)  Supplemental Table 2

Genes (16): DRP2, ERBB4, FHL1, FNDC3B, MAP3K4, MAPRE1, OVOL2, PRDM1, PTP4A3, RAD52, RHOH, SENP2, SPATA25, STK36, TPTEP2-CSNK1E, UGT1A6
Column: 41540_2019_90_MOESM4_ESM.xlsx-CRC_GeneSets-Unnamed_591
Caption: of the data, the clusters of co-expression (subsequently referred to as modules, Supplemental Table **2**)  Supplemental Table 2

Genes (16): DSC1, ERFE, FHL3, FNDC4, MAP3K14, MARVELD3, P2RX4, PRF1, PRSS2, PTPN1, RANBP3L, RILPL2, SEPHS1, SPINK7, SUGP2, ULBP1
Column: 41540_2019_90_MOESM4_ESM.xlsx-CRC_GeneSets-Unnamed_592
Caption: of the data, the clusters of co-expression (subsequently referred to as modules, Supplemental Table **2**)  Supplemental Table 2

Genes (14): DSC3, ERGIC1, FHL5, FNDC9, MAP4K3, P2RY1, PRKAR2B, PTPRD, RARA, RIPOR2, SERHL2, SPNS2, SUN1, UNC45B
Column: 41540_2019_90_MOESM4_ESM.xlsx-CRC_GeneSets-Unnamed_593
Caption: of the data, the clusters of co-expression (subsequently referred to as modules, Supplemental Table **2**)  Supplemental Table 2

Genes (15): DSCAM, ERICH3, FIBIN, FOLR1, MAPK8IP3, MBTD1, P3H2, PRKCB, PRSS3, PTPRK, RASA4B, RNASE1, SERP1, SPTBN2, USP6
Column: 41540_2019_90_MOESM4_ESM.xlsx-CRC_GeneSets-Unnamed_594
Caption: of the data, the clusters of co-expression (subsequently referred to as modules, Supplemental Table **2**)  Supplemental Table 2

Genes (12): ERICH6, FIGN, FOXC1, MCOLN2, PACSIN2, PRKCH, PUS10, RNASE2, SF3B6, SPTBN4, SYMPK, USP32
Column: 41540_2019_90_MOESM4_ESM.xlsx-CRC_GeneSets-Unnamed_595
Caption: of the data, the clusters of co-expression (subsequently referred to as modules, Supplemental Table **2**)  Supplemental Table 2

Genes (14): ERVW-1, FILIP1, FOXC2, MCUR1, MIS18A, PAG1, PROK2, PRSS8, PXMP4, RASGEF1B, RNASE6, SFR1, SRARP, TAF1C
Column: 41540_2019_90_MOESM4_ESM.xlsx-CRC_GeneSets-Unnamed_596
Caption: of the data, the clusters of co-expression (subsequently referred to as modules, Supplemental Table **2**)  Supplemental Table 2

Genes (15): ESR1, FILIP1L, FOXD3, MAT2A, MITD1, PANK3, PRSS12, PSAP, QPCT, RASGRP2, RNF130, SFXN1, SRL, TANC1, UTF1
Column: 41540_2019_90_MOESM4_ESM.xlsx-CRC_GeneSets-Unnamed_597
Caption: of the data, the clusters of co-expression (subsequently referred to as modules, Supplemental Table **2**)  Supplemental Table 2

Genes (17): DTNA, EVI5L, FJX1, FOXF1, MAU2, ME3, MKI67, PAPSS2, PSTPIP1, PTGDR, QPRT, RASGRP4, RNF166, SGO1, SSC4D, TAOK1, UTS2
Column: 41540_2019_90_MOESM4_ESM.xlsx-CRC_GeneSets-Unnamed_598
Caption: of the data, the clusters of co-expression (subsequently referred to as modules, Supplemental Table **2**)  Supplemental Table 2

Genes (14): DTWD2, EXOC3L2, FKBP7, FOXF2, MECOM, MLEC, PCDHA6, PTAFR, PTGER2, QRICH2, RASL10B, RNF175, SGO2, VN1R1
Column: 41540_2019_90_MOESM4_ESM.xlsx-CRC_GeneSets-Unnamed_599
Caption: of the data, the clusters of co-expression (subsequently referred to as modules, Supplemental Table **2**)  Supplemental Table 2

Genes (16): EYA1, FKBP10, FOXL1, MEP1A, MLF2, PCSK1, PTGER4, PTGS2, RAB11FIP2, RAX, ROPN1L, SAXO6, SHCBP1, STAC3, TARBP1, VPS52
Column: 41540_2019_90_MOESM4_ESM.xlsx-CRC_GeneSets-Unnamed_600
Caption: of the data, the clusters of co-expression (subsequently referred to as modules, Supplemental Table **2**)  Supplemental Table 2

Genes (17): DUOX1, EYA4, FKBP14, FOXN3, LONP1, MDM4, MEST, MMAB, PCSK7, PTH, PTPN6, RAB22A, RUBCN, SHMT2, STAR, TAS2R14, VSIG10L
Column: 41540_2019_90_MOESM4_ESM.xlsx-CRC_GeneSets-Unnamed_601
Caption: of the data, the clusters of co-expression (subsequently referred to as modules, Supplemental Table **2**)  Supplemental Table 2

Genes (16): DUOXA1, F2RL3, FKBP15, FOXO1, LPAR2, MED23, MMADHC, PDE4D, PTK6, PTPN7, RAB29, RBM20, RUNX3, SHOC2, STAT5A, TMT1B
Column: 41540_2019_90_MOESM4_ESM.xlsx-CRC_GeneSets-Unnamed_602
Caption: of the data, the clusters of co-expression (subsequently referred to as modules, Supplemental Table **2**)  Supplemental Table 2

Genes (15): DUSP21, F9, FRMD4A, LPO, METTL3, METTL9, MMS19, PDIA5, PTPN18, PTPN22, RAB32, S1PR2, SHTN1, STK32C, VTN
Column: 41540_2019_90_MOESM4_ESM.xlsx-CRC_GeneSets-Unnamed_603
Caption: of the data, the clusters of co-expression (subsequently referred to as modules, Supplemental Table **2**)  Supplemental Table 2

Genes (17): F13B, FLNA, FRMD6, FYRD1, LRFN4, MEX3A, MMS22L, PDLIM5, PTPRC, PTPRH, RAE1, RBP3, S100A3, SIAH2, SLC60A2, STOML3, XCR1
Column: 41540_2019_90_MOESM4_ESM.xlsx-CRC_GeneSets-Unnamed_604
Caption: of the data, the clusters of co-expression (subsequently referred to as modules, Supplemental Table **2**)  Supplemental Table 2

Genes (18): DYDC2, FABP7, FLNC, FRY, LRP2, MFAP3L, MFSD11, MNS1, NHERF4, PTPRCAP, PTPRR, RALGAPB, RBPJL, S100A8, SINHCAF, SUFU, TCAF1, XG
Column: 41540_2019_90_MOESM4_ESM.xlsx-CRC_GeneSets-Unnamed_605
Caption: of the data, the clusters of co-expression (subsequently referred to as modules, Supplemental Table **2**)  Supplemental Table 2

Genes (17): DYNC1I1, FLT1, FSCN1, LSM4, MFSD6, MGA, PDZK1IP1, PTPRE, PXMP2, RALY, RCOR2, S100A9, SKA1, SUSD3, TAFA2, TCERG1, YEATS2
Column: 41540_2019_90_MOESM4_ESM.xlsx-CRC_GeneSets-Unnamed_606
Caption: of the data, the clusters of co-expression (subsequently referred to as modules, Supplemental Table **2**)  Supplemental Table 2

Genes (18): DYRK3, FAM24B, FMNL3, FSTL1, LSM7, MGAT4A, MGAT5, MORC3, PF4, PVRIG, QSOX1, RASAL2, RELT, S100A12, SLC4A1AP, SVBP, TCF25, ZBTB3
Column: 41540_2019_90_MOESM4_ESM.xlsx-CRC_GeneSets-Unnamed_607
Caption: of the data, the clusters of co-expression (subsequently referred to as modules, Supplemental Table **2**)  Supplemental Table 2

Genes (17): EDA2R, FAM43A, FMO2, FSTL3, LSR, MGAT4B, MORN3, PFKFB2, PYHIN1, RAB26, RASSF10, RGL3, S100B, SLC8B1, SYCP3, TDRD6, ZBTB16
Column: 41540_2019_90_MOESM4_ESM.xlsx-CRC_GeneSets-Unnamed_608
Caption: of the data, the clusters of co-expression (subsequently referred to as modules, Supplemental Table **2**)  Supplemental Table 2

Genes (17): EDARADD, FAM47E-STBD1, FMO3, LTA4H, MPHOSPH9, OGA, PFKFB4, POFUT4, RAB27A, RAB33A, RBL2, RGN, SAMD3, SLC9A7, SYNGR3, TEX12, ZC2HC1C
Column: 41540_2019_90_MOESM4_ESM.xlsx-CRC_GeneSets-Unnamed_609
Caption: of the data, the clusters of co-expression (subsequently referred to as modules, Supplemental Table **2**)  Supplemental Table 2

Genes (17): EDDM3A, FAM50B, FMOD, FXYD1, LY6G6C, MICAL1, MICAL2, MPHOSPH10, PFKP, RAB39B, RABAC1, RBM38, RHBDD3, SAMHD1, SLC15A4, SYT8, ZC3H12B
Column: 41540_2019_90_MOESM4_ESM.xlsx-CRC_GeneSets-Unnamed_610
Caption: of the data, the clusters of co-expression (subsequently referred to as modules, Supplemental Table **2**)  Supplemental Table 2

Genes (17): EDDM13, FAM53B, FN1, FXYD6, LYSMD4, MIDN, MIER3, MPIG6B, PGAM1, RAB42, RAP1GAP, RBM39, RHCG, SAMSN1, SLC25A3, TIA1, ZC3H18
Column: 41540_2019_90_MOESM4_ESM.xlsx-CRC_GeneSets-Unnamed_611
Caption: of the data, the clusters of co-expression (subsequently referred to as modules, Supplemental Table **2**)  Supplemental Table 2

Genes (17): DIPK1C, EDN2, FNBP1, FYN, LYZL6, MINDY1, MRPL18, PGAP1, RAC2, RARRES1, RBP1, RNF151, SASH3, SLC30A6, TAOK2, TIGD1, ZFAT
Column: 41540_2019_90_MOESM4_ESM.xlsx-CRC_GeneSets-Unnamed_612
Caption: of the data, the clusters of co-expression (subsequently referred to as modules, Supplemental Table **2**)  Supplemental Table 2

Genes (15): EEF1AKMT3, FNDC1, FZD1, GARIN2, MADD, MKRN3, MRPL30, PGAP3, RAPGEF1, RASAL1, RBP2, ROBO3, SCIMP, SLC35G1, TIPRL
Column: 41540_2019_90_MOESM4_ESM.xlsx-CRC_GeneSets-Unnamed_613
Caption: of the data, the clusters of co-expression (subsequently referred to as modules, Supplemental Table **2**)  Supplemental Table 2

Genes (17): CLXN, FNDC3B, FZD2, MAML2, MIPOL1, MLLT3, MRPL33, PGM1, RASAL3, RASD1, RCN1, RPL39L, SCPEP1, SLC38A1, TAS2R3, TLE3, ZFP42
Column: 41540_2019_90_MOESM4_ESM.xlsx-CRC_GeneSets-Unnamed_614
Caption: of the data, the clusters of co-expression (subsequently referred to as modules, Supplemental Table **2**)  Supplemental Table 2

Genes (17): EFCAB5, FAM133A, FNDC4, FZD4, MAP1LC3B, MME, MRPL35, PGPEP1, RASGEF1A, RASSF6, REEP1, RPRML, SDS, SLC38A2, TBC1D9B, TMEM17, ZNF77
Column: 41540_2019_90_MOESM4_ESM.xlsx-CRC_GeneSets-Unnamed_615
Caption: of the data, the clusters of co-expression (subsequently referred to as modules, Supplemental Table **2**)  Supplemental Table 2

Genes (16): EFHC2, FAM135B, FNDC9, FZD7, MAP2K2, METTL25B, MRPL39, PHLDA2, RASGRP1, RBM47, REPS2, SELL, SLC38A9, TBC1D25, TMEM63A, ZNF197
Column: 41540_2019_90_MOESM4_ESM.xlsx-CRC_GeneSets-Unnamed_616
Caption: of the data, the clusters of co-expression (subsequently referred to as modules, Supplemental Table **2**)  Supplemental Table 2

Genes (17): EFNA5, FAM151A, FOLR1, FZD8, MAP3K11, MOCS3, MRPL42, PI3, RASGRP3, REG1A, RETREG1, RSPH6A, SELPLG, SLK, TBKBP1, TMEM81, ZNF213
Column: 41540_2019_90_MOESM4_ESM.xlsx-CRC_GeneSets-Unnamed_617
Caption: of the data, the clusters of co-expression (subsequently referred to as modules, Supplemental Table **2**)  Supplemental Table 2

Genes (15): EFNB3, FAM153A, FOSL2, GABRD, MARK2, MOGAT2, MRPL43, PICALM, RASSF4, REG1B, RFLNA, RTP3, SMC3, TBX1, ZNF236
Column: 41540_2019_90_MOESM4_ESM.xlsx-CRC_GeneSets-Unnamed_618
Caption: of the data, the clusters of co-expression (subsequently referred to as modules, Supplemental Table **2**)  Supplemental Table 2

Genes (14): EFR3B, FOXC1, GADD45B, MARS2, MOGAT3, MRPL51, PIGR, RASSF5, RGMB, RUSC2, SMC4, TBX4, TMEM181, ZNF254
Column: 41540_2019_90_MOESM4_ESM.xlsx-CRC_GeneSets-Unnamed_619
Caption: of the data, the clusters of co-expression (subsequently referred to as modules, Supplemental Table **2**)  Supplemental Table 2

Genes (14): EGR4, FOXC2, GALNT10, MAZ, MPP1, PIK3C2B, RCSD1, REG3A, RHOBTB3, SERPINB2, SMC6, TCAP, TMEM260, ZNF286A
Column: 41540_2019_90_MOESM4_ESM.xlsx-CRC_GeneSets-Unnamed_620
Caption: of the data, the clusters of co-expression (subsequently referred to as modules, Supplemental Table **2**)  Supplemental Table 2

Genes (16): FOXD3, GALNT15, MBD3, MPP7, MRPS5, NALF2, PIM3, REG4, RELL1, RIIAD1, SBSN, SERPINB9, SMIM10L1, TCF15, TMEM267, ZNF425
Column: 41540_2019_90_MOESM4_ESM.xlsx-CRC_GeneSets-Unnamed_621
Caption: of the data, the clusters of co-expression (subsequently referred to as modules, Supplemental Table **2**)  Supplemental Table 2

Genes (13): FOXF1, GALNT17, MBD6, MPZL2, MRPS6, PITPNM3, RETN, RETNLB, RIPPLY3, SCUBE1, SMNDC1, TNFRSF25, ZNF479
Column: 41540_2019_90_MOESM4_ESM.xlsx-CRC_GeneSets-Unnamed_622
Caption: of the data, the clusters of co-expression (subsequently referred to as modules, Supplemental Table **2**)  Supplemental Table 2

Genes (16): ELOVL3, FAM178B, FOXF2, GALNT18, MBTPS1, MPZL3, MRPS9, PKIB, RETSAT, RGPD1, RMDN2, SEC14L4, SFMBT2, TCP11L1, TNPO1, ZNF555
Column: 41540_2019_90_MOESM4_ESM.xlsx-CRC_GeneSets-Unnamed_623
Caption: of the data, the clusters of co-expression (subsequently referred to as modules, Supplemental Table **2**)  Supplemental Table 2

Genes (16): EMC10, FAM181A, FOXL1, GALR1, MCCC1, MRGBP, MRPS10, PKM, RGP1, RGS1, RNF43, SERPINA7, SH2B3, SMUG1, TCTN2, TNRC6A
Column: 41540_2019_90_MOESM4_ESM.xlsx-CRC_GeneSets-Unnamed_624
Caption: of the data, the clusters of co-expression (subsequently referred to as modules, Supplemental Table **2**)  Supplemental Table 2

Genes (17): EMX1, FAM184A, FOXN3, GAS1, MCM2, MRPS16, MS4A12, PKP1, RGS10, RHBDF1, RNF44, SETD4, SH2D1A, SNRNP27, TDRD12, TMC6, ZNF704
Column: 41540_2019_90_MOESM4_ESM.xlsx-CRC_GeneSets-Unnamed_625
Caption: of the data, the clusters of co-expression (subsequently referred to as modules, Supplemental Table **2**)  Supplemental Table 2

Genes (14): FAM186B, FOXO1, GAS7, MCM3, MRPS35, MSI2, PLA2G2A, RGS18, RHOA, RNF103, SIGLEC1, SNRPF, TPR, ZNF718
Column: 41540_2019_90_MOESM4_ESM.xlsx-CRC_GeneSets-Unnamed_626
Caption: of the data, the clusters of co-expression (subsequently referred to as modules, Supplemental Table **2**)  Supplemental Table 2

Genes (17): EN2, ENTREP1, FRMD4A, GBE1, MCRIP2, MIS18BP1, MS4A3, MSL1, PLA2G4A, RHOC, RHOH, RNF114, SFTPA2, SIGLEC7, SNRPG, TRA2A, ZNF750
Column: 41540_2019_90_MOESM4_ESM.xlsx-CRC_GeneSets-Unnamed_627
Caption: of the data, the clusters of co-expression (subsequently referred to as modules, Supplemental Table **2**)  Supplemental Table 2

Genes (17): ENAM, ENTREP3, FRMD6, GCNT2, MED13L, MKLN1, MSANTD4, MSX2, PLAC8, RHOF, RILPL2, RNF182, SHC3, SIGLEC9, SNX4, TRIM4, ZNF778
Column: 41540_2019_90_MOESM4_ESM.xlsx-CRC_GeneSets-Unnamed_628
Caption: of the data, the clusters of co-expression (subsequently referred to as modules, Supplemental Table **2**)  Supplemental Table 2

Genes (17): ENKUR, FRY, GEM, MED15, MLH1, MSH2, MTERF2, RIC1, RIPOR2, RNLS, SHROOM1, SIRPA, SORD, TEX11, TRIM26, ZBED8L, ZNF804B
Column: 41540_2019_90_MOESM4_ESM.xlsx-CRC_GeneSets-Unnamed_629
Caption: of the data, the clusters of co-expression (subsequently referred to as modules, Supplemental Table **2**)  Supplemental Table 2

Genes (16): FSCN1, GFPT2, MED16, MLLT10, MSH3, MTG2, PLCE1, RIMS3, RNASE1, ROCK2, SIGLEC5, SIRPB1, SPATS2, TEX101, TRIM41, ZPBP
Column: 41540_2019_90_MOESM4_ESM.xlsx-CRC_GeneSets-Unnamed_630
Caption: of the data, the clusters of co-expression (subsequently referred to as modules, Supplemental Table **2**)  Supplemental Table 2

Genes (16): FAM209B, FSTL1, GGT5, MED17, MLXIPL, MTA3, MTHFSD, PLD1, RIPK1, RNASE2, ROMO1, SIGLEC8, SIRPB2, SPC24, TGM1, ZYG11A
Column: 41540_2019_90_MOESM4_ESM.xlsx-CRC_GeneSets-Unnamed_631
Caption: of the data, the clusters of co-expression (subsequently referred to as modules, Supplemental Table **2**)  Supplemental Table 2

Genes (17): ENTPD3, FSTL3, GHR, INKA2, MED19, MOB1B, MTFR2, MUC12, PLEKHA6, RIPK3, RNASE6, RPN2, SIRPG, SIX2, SPC25, TGM4, TRIM52
Column: 41540_2019_90_MOESM4_ESM.xlsx-CRC_GeneSets-Unnamed_632
Caption: of the data, the clusters of co-expression (subsequently referred to as modules, Supplemental Table **2**)  Supplemental Table 2

Genes (15): EPB42, GIT2, MED26, MOG, MTHFD2, MUC20, PLEKHB1, POFUT4, RNASE4, RNF130, RPRD1B, SIT1, SPSB2, THAP3, TRIM66
Column: 41540_2019_90_MOESM4_ESM.xlsx-CRC_GeneSets-Unnamed_633
Caption: of the data, the clusters of co-expression (subsequently referred to as modules, Supplemental Table **2**)  Supplemental Table 2

Genes (17): EPHA8, FAM222B, FXYD1, GJA1, MED29, MMUT, MON2, MTIF2, PLEKHS1, RNF125, RNF166, RPS6KA6, SIX5, SLA, SRSF3, THAP8, TRIM73
Column: 41540_2019_90_MOESM4_ESM.xlsx-CRC_GeneSets-Unnamed_634
Caption: of the data, the clusters of co-expression (subsequently referred to as modules, Supplemental Table **2**)  Supplemental Table 2

Genes (14): EPHB6, FXYD6, GJA4, MEN1, MORF4L2, MTMR12, MYBL2, PLLP, RNF145, RNF175, RPS21, SLA2, SLC2A4, SRSF9
Column: 41540_2019_90_MOESM4_ESM.xlsx-CRC_GeneSets-Unnamed_635
Caption: of the data, the clusters of co-expression (subsequently referred to as modules, Supplemental Table **2**)  Supplemental Table 2

Genes (16): EPHX1, FAM234B, FYN, GJA5, METRNL, MSANTD2, MTO1, MYC, PLPPR1, RNF152, ROPN1L, RPS28, SLAMF1, SLC5A12, SRSF10, TRMT10B
Column: 41540_2019_90_MOESM4_ESM.xlsx-CRC_GeneSets-Unnamed_636
Caption: of the data, the clusters of co-expression (subsequently referred to as modules, Supplemental Table **2**)  Supplemental Table 2

Genes (16): FAXDC2, FZD1, GJB2, METTL22, MSL2, MTPAP, MYCL, PLXNA2, RNF186, ROR1, RTF2, SLAMF8, SLC6A2, SSB, TMEFF2, TRMT13
Column: 41540_2019_90_MOESM4_ESM.xlsx-CRC_GeneSets-Unnamed_637
Caption: of the data, the clusters of co-expression (subsequently referred to as modules, Supplemental Table **2**)  Supplemental Table 2

Genes (17): EPS8L3, FBXL18, FZD2, GJC1, METTL26, MSS51, MTRF1L, MYEF2, POLG, RO60, RPS6KA5, RTKN, RTN1, SLC1A3, SLC7A4, STAM, TMEM38A
Column: 41540_2019_90_MOESM4_ESM.xlsx-CRC_GeneSets-Unnamed_638
Caption: of the data, the clusters of co-expression (subsequently referred to as modules, Supplemental Table **2**)  Supplemental Table 2

Genes (16): EPS15L1, FBH1, FZD4, GJD3, MEX3D, MTMR3, MTX2, MYLIP, RRAGC, RUBCN, RUBCNL, SLC2A5, SLC7A10, STAMBP, TMEM59L, TTC3
Column: 41540_2019_90_MOESM4_ESM.xlsx-CRC_GeneSets-Unnamed_639
Caption: of the data, the clusters of co-expression (subsequently referred to as modules, Supplemental Table **2**)  Supplemental Table 2

Genes (18): EQTN, FBXO27, FZD7, GKN1, LOXHD1, MTMR9, MYNN, MYO10, PPBP, RSPH1, RUNX3, SAMD10, SLC11A1, SLC49A3, SLC7A7, STAMBPL1, TMEM132C, TTC14
Column: 41540_2019_90_MOESM4_ESM.xlsx-CRC_GeneSets-Unnamed_640
Caption: of the data, the clusters of co-expression (subsequently referred to as modules, Supplemental Table **2**)  Supplemental Table 2

Genes (16): ERBB4, FBXO40, FZD8, GLI1, LRFN1, MGMT, MYO15B, PPL, RTEL1, S1PR2, SAMD13, SLC16A7, SLC9A9, STC2, TMEM151A, TUG1
Column: 41540_2019_90_MOESM4_ESM.xlsx-CRC_GeneSets-Unnamed_641
Caption: of the data, the clusters of co-expression (subsequently referred to as modules, Supplemental Table **2**)  Supplemental Table 2

Genes (17): ERFE, GABRD, GLI2, HEMK2, LRRC4B, MGRN1, MTNR1A, MYOM3, PPP1R1B, RTN2, S100A3, SATB1, SLC15A3, SLC22A1, STRAP, TMEM184A, TULP3
Column: 41540_2019_90_MOESM4_ESM.xlsx-CRC_GeneSets-Unnamed_642
Caption: of the data, the clusters of co-expression (subsequently referred to as modules, Supplemental Table **2**)  Supplemental Table 2

Genes (17): ERGIC1, FCRL1, GADD45B, GLI3, LRRC4C, MIER2, MYRIP, NAA25, PPP1R11, S100A2, S100A8, SATB2, SLC16A6, SLC24A5, SUCLG1, TMEM238, TXK
Column: 41540_2019_90_MOESM4_ESM.xlsx-CRC_GeneSets-Unnamed_643
Caption: of the data, the clusters of co-expression (subsequently referred to as modules, Supplemental Table **2**)  Supplemental Table 2

Genes (13): ERICH3, FCRLA, GALNT10, GLIPR1, MXI1, NAA50, PPP1R13L, S100A10, S100A9, SLC25A31, SLC31A2, SUMO1, TYK2
Column: 41540_2019_90_MOESM4_ESM.xlsx-CRC_GeneSets-Unnamed_644
Caption: of the data, the clusters of co-expression (subsequently referred to as modules, Supplemental Table **2**)  Supplemental Table 2

Genes (16): ERICH6, FERD3L, GALNT15, GLIS1, LRRC37A, MYO6, NABP2, NAT1, PPP1R36, S100A12, S100A13, SBK1, SLC27A6, SLC37A2, SUPT7L, UACA
Column: 41540_2019_90_MOESM4_ESM.xlsx-CRC_GeneSets-Unnamed_645
Caption: of the data, the clusters of co-expression (subsequently referred to as modules, Supplemental Table **2**)  Supplemental Table 2

Genes (16): ERVW-1, FEV, GALNT17, GLIS2, LRRC45, MYOM2, NADK2, NAT2, PPP2R5B, S100A14, S100B, SCAND1, SLC29A4, SUPV3L1, TMPRSS5, UBE4A
Column: 41540_2019_90_MOESM4_ESM.xlsx-CRC_GeneSets-Unnamed_646
Caption: of the data, the clusters of co-expression (subsequently referred to as modules, Supplemental Table **2**)  Supplemental Table 2

Genes (17): ESPNL, FGF5, GALNT18, GLIS3, LRTM2, MYOZ2, NAIF1, NCBP2AS2, PRDM8, S100A16, SAMD3, SCML4, SLC34A1, SLC47A1, SUV39H2, TNFRSF13B, UBN1
Column: 41540_2019_90_MOESM4_ESM.xlsx-CRC_GeneSets-Unnamed_647
Caption: of the data, the clusters of co-expression (subsequently referred to as modules, Supplemental Table **2**)  Supplemental Table 2

Genes (15): ESR1, GALR1, GLRB, LTB4R, MYSM1, NAP1L1, NCK2, PRIMPOL, S100P, SAMHD1, SDC4, SLCO2B1, TACC2, TNNI2, UBN2
Column: 41540_2019_90_MOESM4_ESM.xlsx-CRC_GeneSets-Unnamed_648
Caption: of the data, the clusters of co-expression (subsequently referred to as modules, Supplemental Table **2**)  Supplemental Table 2

Genes (15): ESYT3, FGF16, GAS1, GLT8D2, LTC4S, MZF1, NCAPD2, NCKAP5, SAMSN1, SEC16B, SLC43A2, SMAP2, TAF1B, TNRC6C, UBXN2A
Column: 41540_2019_90_MOESM4_ESM.xlsx-CRC_GeneSets-Unnamed_649
Caption: of the data, the clusters of co-expression (subsequently referred to as modules, Supplemental Table **2**)  Supplemental Table 2

Genes (15): ETV6, FGG, GAS7, GLUL, N4BP2, NCAPH, NCOA3, PRODH, SASH3, SAXO1, SEC63, SLC48A1, SNAI3, TAF5, UBXN7
Column: 41540_2019_90_MOESM4_ESM.xlsx-CRC_GeneSets-Unnamed_650
Caption: of the data, the clusters of co-expression (subsequently referred to as modules, Supplemental Table **2**)  Supplemental Table 2

Genes (16): EVI5L, FGL1, GBA3, GNAI2, LY6H, NCBP2, NCOA5, PROM1, SBSPON, SCIMP, SELENBP1, SLURP1, SNX10, TAF15, TRAPPC2L, UNC45A
Column: 41540_2019_90_MOESM4_ESM.xlsx-CRC_GeneSets-Unnamed_651
Caption: of the data, the clusters of co-expression (subsequently referred to as modules, Supplemental Table **2**)  Supplemental Table 2

Genes (16): EXOC3L2, FHAD1, GBE1, GNAL, LYRM2, NACA2, NCK1, NCOA6, SCARB2, SCPEP1, SEMA3A, SMIM1, SNX20, TARBP2, TRIM17, USP31
Column: 41540_2019_90_MOESM4_ESM.xlsx-CRC_GeneSets-Unnamed_652
Caption: of the data, the clusters of co-expression (subsequently referred to as modules, Supplemental Table **2**)  Supplemental Table 2

Genes (15): CFAP91, EYA1, GCNT2, GNAZ, NANOG, NDRG2, NUCLEOLIN, PRSS2, SCEL, SDS, SEMA3C, SNAPC2, TBC1D12, TRIM40, USP34
Column: 41540_2019_90_MOESM4_ESM.xlsx-CRC_GeneSets-Unnamed_653
Caption: of the data, the clusters of co-expression (subsequently referred to as modules, Supplemental Table **2**)  Supplemental Table 2

Genes (15): EYA4, FIZ1, GEM, GNB5, MACO1, NANOS3, NCOA4, NDRG3, SCG5, SELL, SEMA5A, SP140, TBC1D15, TRIM63, USP40
Column: 41540_2019_90_MOESM4_ESM.xlsx-CRC_GeneSets-Unnamed_654
Caption: of the data, the clusters of co-expression (subsequently referred to as modules, Supplemental Table **2**)  Supplemental Table 2

Genes (16): EZH1, FLG, GFPT2, GNG2, MAG, NAPEPLD, NDC80, NEBL, PRSS3, SCGB2A1, SELPLG, SEMA6A, SPECC1, TBK1, TRIML2, VCPKMT
Column: 41540_2019_90_MOESM4_ESM.xlsx-CRC_GeneSets-Unnamed_655
Caption: of the data, the clusters of co-expression (subsequently referred to as modules, Supplemental Table **2**)  Supplemental Table 2

Genes (13): F2RL3, GGT5, GNG11, MAP1LC3C, MISP, NAV2, NDUFA9, NECAB3, SCIN, SEPHS2, TCHP, TRMT61A, VMP1
Column: 41540_2019_90_MOESM4_ESM.xlsx-CRC_GeneSets-Unnamed_656
Caption: of the data, the clusters of co-expression (subsequently referred to as modules, Supplemental Table **2**)  Supplemental Table 2

Genes (16): F9, GHR, GPBAR1, MAP2K7, MRTFB, NBEAL1, NDUFA10, NEDD4, PRSS8, SDR16C5, SERINC3, SNPH, SPI1, TCTN3, TRPM5, VPS8
Column: 41540_2019_90_MOESM4_ESM.xlsx-CRC_GeneSets-Unnamed_657
Caption: of the data, the clusters of co-expression (subsequently referred to as modules, Supplemental Table **2**)  Supplemental Table 2

Genes (16): F13B, FLRT1, GIT2, GPC1, MAP4K2, MKNK2, NBEAL2, NDUFA12, NELFCD, PRSS12, SEC24D, SERINC5, SERPINB2, SNTA1, SPIB, TDG
Column: 41540_2019_90_MOESM4_ESM.xlsx-CRC_GeneSets-Unnamed_658
Caption: of the data, the clusters of co-expression (subsequently referred to as modules, Supplemental Table **2**)  Supplemental Table 2

Genes (17): FABP7, FLVCR2, GJA1, GPC6, MAPK4, MLN, NDUFAF4, NEU1, PRSS16, SEMA4B, SERPINA6, SERPINB9, SOX12, SPOCK2, TEAD4, TTC16, WASHC4
Column: 41540_2019_90_MOESM4_ESM.xlsx-CRC_GeneSets-Unnamed_659
Caption: of the data, the clusters of co-expression (subsequently referred to as modules, Supplemental Table **2**)  Supplemental Table 2

Genes (16): FMN1, GJA4, GPM6A, MAPK8IP1, MLST8, NDUFB3, NEURL1B, PTGDR, SERPINA1, SERPINE2, SOX15, SPP1, TAFA2, TEC, TTR, WDFY3
Column: 41540_2019_90_MOESM4_ESM.xlsx-CRC_GeneSets-Unnamed_660
Caption: of the data, the clusters of co-expression (subsequently referred to as modules, Supplemental Table **2**)  Supplemental Table 2

Genes (17): FAM24B, FMO4, GJA5, GPM6B, MLYCD, NBPF12, NDUFB8, NEURL2, PTGER2, SERPINA3, SERPINF2, SFMBT2, SP8, SRGN, TFAM, TULP1, WDPCP
Column: 41540_2019_90_MOESM4_ESM.xlsx-CRC_GeneSets-Unnamed_661
Caption: of the data, the clusters of co-expression (subsequently referred to as modules, Supplemental Table **2**)  Supplemental Table 2

Genes (16): FAM43A, FNDC5, GJB2, GPR4, MAPK11, MOB2, NFATC2, PTGER4, SERPINB1, SESN1, SGSH, SPACA4, SSTR2, TFB1M, TWF2, WDR27
Column: 41540_2019_90_MOESM4_ESM.xlsx-CRC_GeneSets-Unnamed_662
Caption: of the data, the clusters of co-expression (subsequently referred to as modules, Supplemental Table **2**)  Supplemental Table 2

Genes (19): FAM47E-STBD1, FOXH1, GJC1, GPR68, LOXHD1, MAPRE3, MOGS, NCEH1, NDUFS1, NFS1, PTH, SERPINB5, SESN3, SH2B3, SPATA3, ST3GAL5, TFCP2, UBIAD1, WDR59
Column: 41540_2019_90_MOESM4_ESM.xlsx-CRC_GeneSets-Unnamed_663
Caption: of the data, the clusters of co-expression (subsequently referred to as modules, Supplemental Table **2**)  Supplemental Table 2

Paper: PMC6459838 (part 29 of 35)
